Paper: PMC3596117
Gene lists read by software from the paper's tables and supplementary files (Rummagene). Names were converted to human gene symbols, whatever the organism studied; row order is not kept.

Column: nihms-422713.pdf-1-Gene
Genes (13): CLDN14, GIPC3, GJB2, HGF, ILDR1, MYO15A, MYO6, OTOF, RDX, SLC26A4, TMC1, TPRN, TRIOBP

Column: nihms-422713.pdf-1-Locus
Genes (12): CLDN14, GIPC3, GJB2, HGF, ILDR1, MARVELD2, MYO15A, MYO6, OTOF, RDX, TPRN, TRIOBP
